Paper: PMC4893117
Source: Rummagene, which extracts columns of genes from supplementary tables. Genes are given as human symbols even where the study used another organism, and not in the table's order.

Column: gutjnl-2015-310748.nxml--Gene
Caption: previously described OAC driver gene21 22 mutated in this premalignant clonal expansion was TP53 (**table 2**)  Non-synonymous variants in COSMIC genes shared between the metaplastic columnar epithelium without goblet cells and the OACERCC3ECT2LAKAP9MAML2GOLGA5TP53NCOR1
Genes (7): AKAP9, ECT2L, ERCC3, GOLGA5, MAML2, NCOR1, TP53
